Paper: PMC7435699 (part 3 of 3)
Source: Rummagene, which extracts columns of genes from supplementary tables. Genes are given as human symbols even where the study used another organism, and not in the table's order.

Column: mmc5.xls-Gene_lists-MITF_PRL3_4SU_DDX21_Overlap_162
Caption: and this was most pronounced for long genes (>10 kb) (Figures 4B and 4C; **Table S3**)  Table S3. 4sU_4sUpaused_ChIP Data Summary, Related to Figures 4 and 5
Genes (160): RNPEP, ELAVL1, SLC38A10, TOM1L2, RALY, DDX23, GPN3, USP32, EMC7, EDC3, NDUFS7, RAB11A, ASXL1, RHNO1, MACROD1, MDH1, ALG1, RPIA, KCTD2, SUPV3L1, GTPBP2, CAPZA1, C1orf159, SLC25A32, TNPO2, CEP164, XPO6, IGF2BP1, SIPA1L3, CD164, GSPT1, HSPBAP1, PIP5K1A, KPNB1, NTAN1, CTC1, INSR, ASPSCR1, PIAS4, UBE2Q1, MGRN1, ZFAND3, GNA11, ACAD9, AZIN1, BIN3, CDC37, ARID3B, USP5, MTDH, ATP6V0D1, LMNB2, UBR4, TXN2, HNRNPD, ATG3, INO80, PEMT, EIF4E, ANKRD13A, GTF2H1, PPP1R12B, COMT, PLD3, NUP93, CTNNB1, PICALM, AQR, PTDSS2, SSR3, MYNN, MYO9B, GYS1, ACOX3, SH3GL1, VPS35, UQCRC2, ACOX1, GOT2, TMED10, UBR1, DDX54, VPS39, GLA, POLR3E, ATP6V1C1, VASP, ANKS1A, PEX14, VCPIP1, EIF4G1, AGPAT5, SUV39H2, CAPN15, ZC3H18, SMARCB1, CHMP4B, RFX1, UBE4B, RANGAP1, FARSB, SMAD5, CLTC, STK10, ITGB3BP, GLG1, PGS1, PRKACA, R3HDM2, EPG5, UBP1, RPS6KA3, SIN3B, EIF3E, PRR12, GBA1, SGTA, USP36, VPS51, NCLN, POLR1A, SETMAR, MCM3AP, WDR62, BCAT2, SNX1, SLC25A14, ESYT2, RECQL, FANCC, NAPA, SUPT16H, LIG1, BCAS3, SERPINE2, RAB1A, DERL1, TMED5, TIA1, VAC14, ERP29, WDR33, TBC1D2, ACLY, FUBP3, KATNIP, PPP1R37, MAN2B1, PRPF31, AKT2, KHDRBS1, RO60, RPN1, MED15, EMC2, PLEKHM2, TAF6L, RANBP3, PSMA3, HDGF
